Source: Rummagene, which extracts columns of genes from supplementary tables. Genes are given as human symbols even where the study used another organism, and not in the table's order.

Genes (93): CD33 FLI1 OLFML1 ENPP2 THBS2 DIO2 KCNJ8 SAMHD1 PIK3R5 MMP3 SULF1 CXCL12 FPR1 TNFSF4 LRRC15 ECM2 ITGAL NCF2 PTGER4 COL6A3 TENM4 FOXF1 LST1 FGR GIMAP4 BCL2A1 CCDC69 CCN4 CD52 CXCL9 TCF21 ACTG2 AOC3 PTGIS ADAM12 ZEB2 MSR1 LDB2 ITM2A VSIG4 FAP LAPTM5 RAMP3 CD302 EMCN RASSF2 IL18R1 TYROBP ITIH5 SELPLG MNDA COX7A1 MXRA5 NCKAP1L HCK CDH5 LY86 ADAM8 PRF1 C1QA EVI2B COL3A1 DCN SIGLEC1 CYBB C1QB PRKG1 ERG GREM1 COMP LMOD1 IL7R BTK FCER1G COL10A1 PDE2A ARHGEF6 CD37 GIMAP6 GMFG CD27 CD93 COL1A2 P2RY14 LRRC32 ALOX5AP SERPING1 CXCL14 MS4A4A CILP SFRP4 HLA-E PCDH12
Column: peerj-07-8128-s001.docx-0-Gene
Caption: extracted from TCGA LUAD dataset, which contained 141 immune and stromal signature genes respectively (**Table S1**)  The differentially expressed TME-related genes  Click here for additional data file

Paper: PMC6886493
